Paper: PMC10832186
Gene lists read by software from the paper's tables and supplementary files (Rummagene). Names were converted to human gene symbols, whatever the organism studied; row order is not kept.

Column: 12864_2023_9795_MOESM3_ESM.xlsx-Sheet1-Table_S4_Volcano_plot_upregulated_gene_dataset
Genes (63): EGR1 CXCR3 ANTXR2 RAB3D TUBA4A IL1R2 TFF3 PI3 CD1A ICAM3 FCN1 PPP1R9B RUNX3 NFE2 CLC SLC2A1 FCGBP TSPAN5 MMP25 CCL17 GPR68 CEACAM6 ISG20 EEIG1 WFDC2 APBB1IP RASSF2 PXN HNRNPUL1 RFLNB PCED1B CD6 H2AC7 TNFSF14 MRPL43 ZNF683 CHST15 ADAM8 CORO7 H2AC21 FAM117A H2AC19 GAPT SLPI BPIFB1 IFITM2 H4C4 SLC44A2 PTPRE ADGRG1 IFITM1 LTB SCAND1 PIM1 TNIP1 CD8B CCDC97 PRMT2IP NKG7 H1-2 CCR3 CCR5 LSP1

Column: 12864_2023_9795_MOESM4_ESM.xlsx-Sheet1-Table_S5_Volcano_plot_downregulated_gene_dataset
Genes (438): BIRC2 KYNU TBL1XR1 UBXN4 PLD1 GSPT1 NECAP2 EEF1G BMPR2 MYD88 MAP3K8 CYB5R4 NFIL3 SMAD4 RPL22 SNAP23 CLCN3 SH3BP5 SLC35A3 UNC50 USP8 SGPP1 SON NBPF14 IFRD1 NBPF3 LAMA1 PPM1A ECHDC1 KARS1 TVP23B TSNAX OXR1 RALB UBR3 HNRNPDL RMDN3 TARDBP ADNP2 SYNCRIP MATR3 DR1 RNF146 RBM25 GABARAPL1 PRPS2 LIG4 HSP90AA1 CAPN7 ASAH1 MAPK6 EIF4A2 DDX21 TMEM135 SAT1 CSGALNACT2 DBR1 MORF4L1 HIBCH TOMM70 ARMCX3 SH3BGRL EIF2S1 SKAP2 SUMO1 ATP1B3 ZNF302 THBS1 UBASH3B NPM1 ITPR2 XBP1 GADD45A CLEC7A PIGY LRRFIP1 DDX17 HMGN1 FAM3C MRFAP1 KLHL7 CCNG1 NBPF1 CD36 GNPTAB CAP1 PYROXD1 SERINC3 CCDC47 MPPE1 LY75 ACTR3 TM9SF2 TPM3 ZNG1E P4HA1 GPCPD1 PSMD6 MRFAP1L1 HBP1 CCDC82 ACBD3 PSMA4 NBN HNRNPA3 RHOT1 EXOC5 PTP4A1 PTP4A2 JMJD1C GSAP GOLGA8A TTC14 RNF13 WDFY1 NCOA4 KCNAB1 CCNL1 KLHL2 EIF4E SMIM15 QKI NBPF10 LDHA SEPTIN7 MOAP1 PPP1CC RAB11A MTMR6 SESN1 ANKRD10 TMEM230 TRMT61B CCT5 CXCL5 GOLT1B PRPF38B CPOX IL13RA1 METAP1 UBR5 PAXBP1 CHUK OXSR1 ZNF267 GSKIP TNPO3 ZNF181 YPEL2 NAMPT TCP1 ACAP2 SRSF1 LTAP1 SOAT1 ZNF397 ELF1 ACER3 HNRNPA1 SREK1 THOC1 AFG3L2 TMED2 RND3 LYZ LAMB1 IMPA1 TBC1D4 HSPA8 ATP5F1A SELENOT ZBTB1 DMXL2 CMPK1 GNB4 CD46 CD300LF BTAF1 RAB14 PIK3CA XRN2 TRAPPC11 TBC1D9 CCNC LACTB DDX3X PAIP2 DHX15 FMNL2 SLC38A2 NR4A3 IDI1 RAD51AP1 C11orf58 RAN TRPM7 SEC62 CPED1 LYPLA1 RNFT1 TRIM25 CLK1 RGS2 DOCK8 ITGB1 THAP12 FN1 PGK1 PACC1 PSEN1 PRDX3 CREM AZI2 SAMSN1 USP14 SGK1 LAT2 RSL24D1 SCP2 PRP4K MOSPD2 PROS1 HSPA1A ABI1 UBE2Q2 DIPK2A CDC50A ZNF331 PICALM RPRD1A MINPP1 OTUD1 CPVL OLR1 RHOA IST1 TRIP12 GOLGA6L9 WDSUB1 STX18 PRKAR1A TMX3 YIPF5 ZFAND5 PSMC6 CNBP ARMC1 TFRC EEF1A1 NOAZFP MIMS1 PKN2 DDHD1 ADSS2 ATP6AP2 DCTN4 PRKDC BTK PPP1R12A ACSL1 CAPRIN1 NHLRC3 RAP1A CTSC ARL6IP1 CD164 SACM1L PAIP1 OPN3 HAT1 GOLGA8F ST13 HLA-DMB MED23 ADAMTSL4 SCD ERLEC1 ERI1 IARS2 RNPEP SUCLG2 CD55 MAPK9 THEMIS2 AHCYL1 TMX1 DPP8 IRF8 CAPZA2 DPYD HERC4 ANAPC4 PRRC2C TXNRD1 DENR NUCLEOLIN TRMT11 SAMHD1 CARS2 APLP2 UAP1 AREG PTGER4 ADH5 NDUFB5 MFSD1 SLC35F5 HSP90AB1 CYP27A1 APOL6 HNRNPA2B1 TUBE1 VMP1 CTSB MAD2L1 SARAF NUDT12 SLC39A6 VBP1 GNG10 SERP1 EREG C8B CAPZA1 ETNK1 PSAP ETFA TSC22D1 XPO1 HSPA5 MANBA ACSL3 METTL18 G3BP1 ABCB10 MAT2B NUS1 CES1 YBX1 CMAS HNMT SNX14 GLUL ENPP5 SLC30A9 BPNT2 C9orf72 CLIC4 UFM1 PPP1CB RCHY1 NELFCD DDX5 SLC35B3 MTPN CNDP2 FRMD4A VPS45 HCCS ACKR3 RWDD4 CXCL2 ZNF140 SCOC CTSL RAB24 PDHX HSD17B11 PDCD6IP RDX SEC23A TENT2 HNRNPH2 TMED5 NGRN PPP2CA PPM1B NABP1 ERRFI1 SLC2A3 STAT1 CHMP1B NMD3 TMEFF1 CCPG1 VCPKMT KL USP33 MYO6 SLC35A5 OCIAD1 ETS2 OTULINL MAP3K1 RAB1A EIF4H ASPH ATP2C1 FCGR3B PTPRC ADAM9 LUC7L3 CAND1 FAM177A1 ABCD3 HNRNPA1L2 MARCHF1 TPMT HIGD1A PLPBP CYP51A1 ZNF146 MCL1 ABHD3 FH IL1A GK SRP9 CCT8 IBTK TVP23C VPS50 DDX60 AFF1 TRPC6 RAB28 CTSO IFNGR1 PPT1 EIF4G2 SF3B1 CDK17 PILRB RAP2A SRSF11 PTGES3 TSC22D3 CACYBP

Column: 12864_2023_9795_MOESM5_ESM.xlsx-Sheet1-Table_S6_Genes_in_the_turquoise_module
Genes (1402): FLOT2 DCK TNFRSF12A ACP4 GRM5 SIK2 WDR41 IL1RAP CTDNEP1 BMS1 ATM CIB1 SMIM15 C11orf58 SLC35B3 GBP3 ZNF628 PYGB EFHB LY75 FDX1 DNAJB2 P2RY13 JTB TLR8 IBTK SLC2A3 ADGRE5 GALNT12 PARP9 HTRA4 LSM10 USP16 RPS26 PSMC6 COMMD4 ARGLU1 IFI44L PON2 DDX5 USP33 CPE SLC2A14 TRIP6 GNPAT ABCA1 CAPZA2 HPS1 DHRS3 ATXN2 LDHB DCP2 RNF146 MORF4L2 CCPG1 MZT1 NF2 LAP3 BAALC ANKRD10 RABAC1 CALM1 CDC50A PACS1 TARP ANKIB1 GDI2 CAT AK6 MINDY3 XPO1 APOL3 GORAB MAT2B ENTREP1 DDX1 AK2 ANAPC7 DPP8 DDX60L UFM1 GOLGA8A CDKN1C SYNCRIP UPF2 SLC25A5 LTN1 MRE11 PIGP ATP6V1C1 NUP107 EPSTI1 HNRNPA1 IFIT3 PTP4A2 ZFP62 FANCL CXorf38 TARDBP ARL6IP1 NBPF14 PSENEN OPN3 CCT5 LCOR SCARB2 TDO2 MAP3K3 TMEFF1 WDR20 DNAJC5B MMD ADH5 TAPBP KRAS ASPH UCHL5 CIAO2A CD55 SLC37A1 SLC35F5 SLC35A5 PAIP1 AGTPBP1 CHMP1A CLK4 NDUFS7 SASH1 NPRL3 NDFIP1 HCCS SERTAD3 S1PR3 ZNG1B FAM234A ITFG1 ELF1 IL17RE SGF29 GNGT2 PI4K2B SIK3 ZEB2 SLC61A1 PPP1CC HNRNPH2 E2F6 PSMC2 OSBPL5 CEBPD CYTH4 OAT ARL13B CCNG2 GPSM3 SELENOP HAUS3 ZNF83 LRRFIP1 PSMA2 B3GNT2 DTWD2 GPX1 NEK4 NIPSNAP2 ZNF578 CCDC88A PSMA7 TCP1 UNC50 FADS2 TENT2 UBALD1 CTSG TOP2A DDRGK1 DYNC1LI2 MTMR12 ARF5 PLEKHA2 FLVCR2 FOXN3 MYO9A UNC93B1 BTG3 BET1 ZNF268 PPIP5K2 HIBCH KIF15 RSL24D1 SP2 CTSO EXOSC1 ENPP5 THOC1 SHOC2 PIM1 ENPP2 EREG HNRNPA2B1 CHI3L2 ZFHX2 GFUS BCR TRAPPC14 NRP1 NKX3-1 RNF149 ACTN4 MRFAP1L1 NR1D2 TBC1D12 PRDX5 CEP295 TFRC LYPLAL1 CERS6 EPRS1 AMIGO2 MED13L HAX1 FAM3C SLC25A22 CCDC126 LIPA KLHDC10 NCLN TWF1 SACM1L USP25 CYB5R2 DDT NUCLEOLIN MAT2A NOAZFP MRPL18 SP140L H2AJ FPR2 RAB11A EIF2A ATP1A1 IDI1 PELP1 TM6SF1 ERI2 DENR CD38 RAD51AP1 SLC26A2 SIPA1L1 ARHGAP12 TRPM7 SAMSN1 CD53 HSPH1 RYBP RNASE6 DNAJB6 TMA16 SLC30A5 WSB2 LIN9 MAD1L1 PLEKHA4 SNAP23 LYPLA1 HIBADH SCRN3 DNAJC14 ZFAT CDKN2A COPB2 ZRANB2 LSS CCT6A GLT8D1 MPZL2 TNF MXD4 MTM1 ERBIN NABP1 LSP1 MGMT NPM1 SRSF7 GABARAP SUCLG2 TMEM135 HS6ST1 GOLPH3 SEC24B U2SURP GOLT1B ZBTB20 CDK17 TFEB CCZ1 ISG15 BLTP1 SERP1 DCTN4 EGR1 ICAM4 AIDA ARPC5 ERO1A ARID4B TUBE1 H2AZ1 MROH6 YBEY TOM1L2 NUP35 FAR1 MARK2 PNRC2 KCTD18 CEP43 TBC1D4 ADORA2B ZNF277 UBE2O EVI2B EIF3H TSNAX B9D2 TPP1 SLC71A2 TMX1 EIF6 EPC1 IFT43 PDHX MARCHF7 HTATIP2 CMAS SNX14 CRLF3 SLC45A4 TOP1 TBC1D9 CASP8 SPRED1 MIS18BP1 GASK1B HPGD ABHD3 DBR1 PCNA BICRAL BPNT2 ENPP4 CMTR2 WDSUB1 LAMTOR3 RAB14 PRMT2IP KCNAB1 RTN4 TM7SF3 TOMM20 SGPP1 PDK4 ZNF688 MTHFD2 PRB3 YPEL2 TMEM176A TMED10 CEBPZ GLUD2 ZNF217 S100A8 FTHL17 ABCB10 NAIP POLR2I PAXBP1 PRPF40A KMT2A AMACR SNRNP200 PCMT1 MFSD6 SMARCA2 SYNJ1 IL16 H2AC15 CHPT1 RWDD4 RCN2 HNRNPDL CENPU PDCD1LG2 IQCE ZNF766 ATP1B3 CREM CD36 MARCHF1 FMNL1 CPM NAA50 SLC11A2 DDX21 HEATR3 ARHGAP18 IFI44 VMP1 RPL15 PHTF2 HMGB1 VAMP7 PCNP OLR1 PDCD6IP TIA1 DPM1 COX7A2L TM9SF2 FOXO1 FRMD4A SKAP2 S100A9 TMED2 SF3B5 BCAS2 H3C6 BAIAP2 PAN3 RAB27A BZW1 UBE2Q2 TMEM158 PPP2CB FGD3 RASA2 PRKRA WIZ ZNF140 UGCG MOB1A ANG SRSF10 GATD3 CBS UBA2 SPART GDPD5 RCHY1 SELENOM CYLD MATR3 RNF123 DEPTOR MRPL21 HERC4 CYP4V2 GOSR1 SSR1 DDO LEPROTL1 ATP6V1H TRMT61B DOCK8 EIF2S1 TST CSK NOS1 EIF3E ANGPTL1 DHX15 PAIP2 NCK1 ITSN1 ALDH1A2 HINT1 CDV3 CHM CTSS ENOSF1 TNIP1 UBE4A ASTE1 NDUFA11 SLC35A1 RETREG1 SOAT1 SYPL1 RAB3GAP2 RNASEK ITGB1 CDYL SNF8 H1-0 SLC19A2 SMAP2 XRCC5 LRP10 MTURN RGPD2 GOLGA8F RYK KHDRBS1 MINPP1 CLK1 ANKHD1-EIF4EBP3 SKIL HSD17B4 SH3PXD2B TOMM70 BACE2 UBA52 PHPT1 MRPL14 C1orf198 SPSB2 ST3GAL6 RAB28 SON USO1 PYDC1 A2M CSNK1A1 TEC METTL18 NACC2 DGCR2 EFHD2 GPCPD1 TMEM168 TMEM165 MAD2L1 TFEC CCDC47 ALDH5A1 PSMA5 BMPR2 RNASEH2C SLC39A6 RNASE1 KREMEN1 CLEC4E PSMB3 LRRC58 BORCS7 PMF1 N4BP2L1 RBM39 ZNF600 RALB TVP23C CCDC85B ITPA MYO9B GK VPS8 USP30 KRTAP2-4 CLK2 TAF10 FDPS FAXDC2 TNNT1 ZNF430 SAMHD1 RHOT1 MAP3K1 MOB3A MICU2 PLSCR1 NBPF3 ABI1 SCP2 RRAGB APRT LMBRD1 RAB21 PNKD MKNK1 ZNF302 YWHAH RPS19BP1 ARL6IP6 SOCS3 PIWIL4 SPHK2 RUBCNL PSIP1 PIGY TRAM1 ATP5MC2 PSMB10 HDGFL3 NFE2 GAK IFITM3 CMPK1 PTPN22 TRAPPC10 UBALD2 MGLL TRPC6 FN1 CPD MCFD2 NUP160 ATP6V0E1 ZNF404 OXSR1 ADAM9 BATF3 CDK1 MAP3K8 CRY1 CA2 ARF6 SLC39A10 RAB8B MIMS1 FAM53B GBP7 VPS45 SUMO1 HAT1 CAPZA1 DHRS1 MAP3K20 RNF13 VCF2 TRIM25 SGSH DENND1A SORL1 FXR1 CORO7 SELENOT NXT2 PIK3CB FTH1 USP32 ZNF146 RBM5 RFK ICAM2 PAK2 CAVIN3 ASAH1 MRPL43 VAV1 CIAO2B IDH1 CCNT2 FIP1L1 PIKFYVE PSMD10 ANLN CXCL11 PLD1 DDX60 TRIP12 PRRT3 SCAMP1 MAP4K3 NOP58 THBS1 CRYZ MMADHC LRP11 RBM3 THAP12 LNPEP PTGES3 PLSCR3 DTX3L PPM1A MAN1A1 ZC3H11A ATP11B PIK3R1 SC5D UPF3B ARHGDIA SNX27 CAPRIN1 GLS WDHD1 DENND5A AP2S1 BUB3 ATP5F1A LPCAT2 PCSK5 CHCHD10 PICALM FLII PTGER4 FIRRM FIG4 GNB4 GPX4 ELOVL5 HMGCS1 ZNF25 CDK8 EIF3G SLC35A3 KLHL25 TXNRD1 PTAR1 PRDX3 CLEC12A RIOK3 EIF4A1 NUDT14 C14orf119 ASCL2 CUTA ARHGAP24 C6orf62 PPIA BEX4 USP8 TMCC3 SFT2D1 ATP10D SPPL2A VASN CXCL5 RAN RNFT1 TOR4A SRP9 PSD4 TALDO1 STAT1 CBX5 SELPLG ZFHX3 NXPE3 ECHDC1 ITGB8 TCEAL5 MYO6 VPS50 BTBD9 ELMO1 NPTN DICER1 ZNF100 ZCCHC10 KLHL2 ZFP36 FZD5 SNX16 MORF4L1 ERMP1 TSSC4 ADRB2 ATP6AP2 PRKAR1A DYNLRB1 SMC4 TVP23B BCL7C IFNGR1 TENT4B PEA15 CACYBP PDIA3 SMG7 BMF HIGD1A CPVL NCEH1 GSAP KBTBD7 ELOB LRRC14 CNBP ZMAT2 OSBPL8 TAF11 NDUFA13 APOO TJP2 MOSPD1 PAPSS2 PPP1R12A DECR1 PTP4A1 GIMAP1 SRSF2 IGFLR1 PTPN11 SUPT5H HBP1 GSKIP SLC44A2 GADD45A PTPRJ SNX10 MSANTD4 TECPR2 CCNG1 RAP2A RNF34 HSPA9 MZT2B DYNLL1 PNN YWHAZ RPRD1A DSE DMXL2 WDR11 LMNB2 ZNF337 TTC14 JMJD1C RAP1A PLEKHF2 CD164 PDLIM5 NR1D1 AK3 ETFB RAB12 HOXB2 ACTR10 ST13 SF1 HARS2 PRNP RECK MKNK2 SEC62 NAE1 SELENOF PLEKHA3 LIN7B TCEAL9 CAPN7 RINT1 SMARCC2 H3-3A MECP2 ARMCX3 NEO1 OIP5 NSA2 XRN2 ZNF24 HSD17B11 SMC1A HSPA13 ZNF746 SETD7 H3C1 ALDH1A1 FAM107B HSP90AA1 LYZ TRAPPC5 BHLHE22 CLCN3 RNASEL WTAP IFITM2 ADSS2 ASAP1 AP5M1 PTPRC SBDS ARRB2 DR1 CARD8 DYNC1I2 NFKBIZ UBASH3B PDIA6 CCDC97 NDUFA7 COPS5 BACH1 ZNF681 PLIN2 FXYD5 FBXW5 CCDC92 CYCS CSGALNACT2 ARMC2 RNF114 MOSPD2 BBLN DIPK2A ZFAND5 ADPGK SELENON TNPO1 ZNHIT1 CHUK CSNK2B ZNF207 ERLEC1 DNAJB4 USP3 FAM43B FCHO2 PLEC BCL3 STRAP DONSON ANKS6 NUDT1 TMEM147 GCA NDUFB11 EIF4E CCNC CHMP2A SLC35C1 ACBD3 S1PR4 RABL6 RELA ZBTB1 PACC1 AFG3L2 RNF141 NBN MLKL TRIM22 OTUB1 CD46 BNIP3L PRPS2 IL1RN KLF13 PABPC3 SH3BGRL TAOK3 LANCL1 NIBAN2 PKN2 YIPF6 RPS6KA2 RPS23 PPM1B PRRC2C SESN1 RAI1 OTULINL NDUFA5 TSPYL2 POLI LHPP YIPF5 TIMP1 NMD3 KCNMA1 COASY USP54 ERI1 DDHD1 VAMP5 UPRT SPECC1 CCDC82 TXNDC9 C3orf18 GGH AFF1 TMEM248 LRRC40 FPR1 MRPL54 CNTN1 SEC23A GSPT1 MRPL42 ACER3 BIRC2 ACSL1 NARS1 TNFRSF10C SLC39A4 ZNF267 VWA5A TAF1D PPT1 CD47 TMEM64 ATP2B1 ADAMTS7 CREB1 IER3IP1 RETREG2 ARMCX2 ABHD17A CAND1 SLC16A10 SARAF IL23A RUMY4 ATP2C1 PCLAF ADAM17 OCEL1 ZP3 GOLGA6L9 CYP51A1 PMEPA1 SLC25A3 BTAF1 FBRS GPAT3 DCTN3 PIK3CA ZC3H18 TRIM38 GRINA ME1 PRKDC IMPA1 NFYB ETNK1 RAP2C JPT1 CCDC174 MFSD1 HNRNPA1L2 FER SLC33A1 GADD45B MRPL23 SAXO6 BMI1 GART SREK1 ABCD3 TWSG1 SMAD4 OSTM1 UTP20 DGAT2 ACSL3 CAMSAP2 CEACAM4 BRD3OS IL13RA1 ALPK1 SMIM13 TPT1 PPP1CB SFTPC LIG4 OCIAD1 LAMA1 JKAMP UBR5 LACTB MMP9 ARMC1 PSMA4 FBXO22 NBPF1 CCDC50 MSL3 PTX3 ZNG1E EIF4A2 IL1A ZC3H15 LPCAT4 COX11 ALKBH7 ATF1 RBM17 PGRMC1 NIN PAPSS1 MTMR6 ZNF429 RBM7 KIF13B CBX3 ZNF595 PBDC1 NCF1 BACC1 TRMT11 C9orf72 CCM2 TMEM80 LBX1 ZFAND1 EZR MPHOSPH8 ATP5F1D RASSF4 MYLIP GPT SRSF11 SQLE TREX1 WDR33 ERP44 MAPK6 LSM2 LACTB2 TIPRL PRR4 WASHC4 MTRF1L ZNF92 AURKAIP1 ACTR3 UBXN1 MED23 DPYD CTDP1 PRKACB TPMT NDUFAF2 SDHD TRAPPC11 FOSB SCAND1 UGP2 HMGN1 PJA2 CEP20 METAP1 TMEM176B GATM TSC22D1 NAMPT SLBP USP14 NUDT12 NFKB1 SCFD1 TMED5 PHIP MCL1 GPRIN3 DDX3X TMEM9B GPR137B FOXJ2 PAFAH1B3 STK3 PSD3 SCAMP2 POGLUT2 SNX3 TLR4 RDX INPP5D DAD1 P4HA1 CHST11 POGZ LPGAT1 SAMD9 SEPTIN10 SEPTIN7 PROS1 CISH S100A11 FGFBP3 SNAI3 POLR2L CHMP1B DAPK1 CNOT8 MANBA KBTBD2 CLIC4 FAM221A MAPK9 UBE2W SSB ACAP2 MME SVIL CD1D LSAMP P2RY12 PDP1 ZNF93 RHEB TMEM123 GTPBP1 CYB5R4 SNRK PLEKHG6 NUS1 STAT6 DISP2 SDC2 BAG6 NFIL3 CAB39 DDX42 BCAT1 HNRNPUL1 SLC29A3 LIAT1 PPARGC1B ZNF397 RBPJ CALR PML MRPL41 CLIP4 NAV1 ATN1 S100A2 RPRD2 RHBDF2 C1orf53 PTCRA SF3B1 SSR4 HNMT KLHDC7B WDFY1 IARS2 RRM2 USP18 C2CD5 PRR15 TRA2A EIF4G2 MON2 TSPO GNPTAB CAAP1 SLC30A9 NFATC1 HMMR RIPK2 IL17RA QKI PSMD6 TXN2 APIP PFKP MYCBP BRIX1 RPL22 CPED1 SAYSD1 VAMP3 SLC36A4 YTHDF2 ANAPC4 PARL GBP1 ARHGEF40 SCOC CREBL2 RBM47 ZNF638 NCOA4 ZNF654 KL RPAP1 IST1 GBE1 PVALB RGS2 EDEM1 CCDC90B PEX6 AFG2B SASH3 RPS6KA5 ETFA MOAP1 SF3A1 GPR34 BDP1 SLC27A1 UBR3 TYMS ZDHHC20 RNF20 UAP1 COQ10B HSP90B1 USP6 RFX2 MYL6 ZBTB3 GID4 ITPR2 CWC25 PLEKHO2 CTSL UBXN4 COQ2 TRDN LAMB1 RBM25 PYROXD1 KLHL7 DUSP1 DCPH1 VCPKMT CYRIA CXADR SHPK PRPF6 EEF1D ATP6V1F FH CKAP4 ASF1A C5orf24 FOXD2 ZC3H6 VBP1 MRPS17 DENND11 GNG10 ISCA1 RGPD5 GAS7 ATP5F1E PRRC1 EPDR1 CXCR2 CDKN1B BCL11A ITPR1 CPOX ACSL4 PDXK SH2D3C USP42 OTUD1 GRPEL2 SGK1 RNF6 CFP TM9SF3 GFM2 ITSN2 ZNF761 RNF11 TBXAS1 G3BP1 RANBP3 CASP1 TBL1XR1 OSTC BLOC1S6 HSD17B10 ZBP1 NUP58 IFRD1 PRPF38B SAT1 HK1 MTPN HNRNPH1 SLC38A2 ATP6V0D2 GMCL1 LSM12 CABIN1 BLVRB CMTM2 YWHAQ FMNL2 METAP2 HSPA5 TMX3 OTUD4 CMTM6 RAB1A XPOT SRSF1 CCT8 NDUFB5 MBTD1 SEMA3C SH3BP4 UHRF2 LRRK2 GPR65 AZI2 EXOC5 CDKN2D DCLRE1B
